Paper: PMC8193359
Source: Rummagene, which extracts columns of genes from supplementary tables. Genes are given as human symbols even where the study used another organism, and not in the table's order.

Column: fvets-08-644325.nxml--Genes
Caption: and glucose transporter-2 (SLC2A2) and sodium-dependent glucose cotransporters (SGLT-1) (47, 48) are listed in **Table 4**  Primer sequences and target genes used for quantitative real-time PCRAMY2APNLIPCCKGLUT2SGLT-1GAPDH
Genes (6): PNLIP SLC5A1 CCK AMY2A SLC2A2 GAPDH
